Paper: PMC10333368 (part 2 of 3)
Source: Rummagene, which extracts columns of genes from supplementary tables. Genes are given as human symbols even where the study used another organism, and not in the table's order.

Column: 41467_2023_39684_MOESM4_ESM.xlsx-Figure_3A-Unnamed_1
Caption: a, b Heatmaps show differentially expressed genes in engineered MED1**2**  Supplementary Data 2
Genes (2089): AARD, AARS1, AATF, ABCA1, ABCA2, ABCA7, ABCA8, ABCB10, ABCB5, ABCB7, ABCE1, ABHD2, ABL1, ABLIM1, ABLIM3, ABR, ABTB3, ACAA2, ACADS, ACADVL, ACAT1, ACOT7, ACTA2, ACTBL2, ACTG1, ACTG2, ACTR2, ACVR1, ACYP1, ADAM12, ADAM23, ADAM33, ADAMTS1, ADAMTS10, ADAMTS12, ADAMTS16, ADAMTS2, ADAMTS5, ADAMTSL1, ADCK2, ADCY6, ADCY7, ADD3, ADGRA2, ADGRB2, ADGRF4, ADGRF5, ADGRG1, ADGRG6, ADGRL3, ADIPOR1, ADM2, ADORA1, ADRB2, AFAP1, AFF3, AFG2A, AFG3L2, AGA, AGMO, AGPAT5, AGRN, AGTPBP1, AGTR1, AHNAK2, AHR, AHSA1, AIFM2, AIP, AJM1, AK2, AK5, AKAP12, AKNA, AKT1S1, ALDH16A1, ALDH1L2, ALDH3B1, ALKBH7, ALPK2, AMD1, AMIGO2, AMOT, AMPD3, AMZ1, ANGPT1, ANKLE1, ANKRD1, ANKRD10, ANKRD11, ANKS3, ANLN, ANOS1, ANP32A, ANP32E, ANPEP, ANTXR1, ANXA2, ANXA3, ANXA4, AOX1, AP1S2, AP2M1, AP5Z1, APBB1IP, APCDD1L, APLN, APOC1, APOE, APOL6, APP, AR, ARFGAP1, ARHGAP11A, ARHGAP17, ARHGAP23, ARHGAP25, ARHGAP27, ARHGAP29, ARHGAP30, ARHGAP31, ARHGDIB, ARHGEF10L, ARHGEF16, ARHGEF17, ARHGEF2, ARHGEF40, ARL2, ARL4D, ARL6IP6, ARMC9, ARMCX2, ARMH4, ARPC5, ARPP19, ARRDC3, ARRDC4, ARSB, ARSJ, ASAP2, ASAP3, ASB13, ASF1B, ASMTL, ASPH, ASPHD1, ASS1, ATAD2, ATIC, ATL2, ATP13A3, ATP13A4, ATP1B1, ATP1B3, ATP2B1, ATP2B4, ATP5MC1, ATP6AP1, ATP6V0E2, ATP8A2, ATP9B, AURKA, AURKB, AZIN2, B3GNT2, B3GNT5, B4GALNT1, B4GALNT4, B4GALT1, B4GALT3, B4GALT5, B4GALT6, BACE1, BAG2, BAHCC1, BAIAP2, BAIAP2L1, BBLN, BCAR1, BCAR3, BCAT1, BCHE, BCL3, BCL7C, BDH2, BDKRB2, BDNF, BEND6, BEST1, BGN, BHLHE41, BICC1, BIRC2, BIRC3, BIRC5, BLK, BMAL2, BMERB1, BMP1, BNC2, BOK, BORA, BRF2, BRIP1, BSG, BTBD1, BTBD2, BTN3A2, BTN3A3, BUB1, BUB1B, BUB3, C12orf75, C18orf54, C1QTNF1, C1R, C1S, C1orf53, C2CD2, C2CD2L, C2CD3, C3orf52, C5orf46, C6orf136, C6orf141, C8orf82, C8orf88, CA11, CA12, CA9, CACNA1C, CACNA2D4, CACNG7, CACYBP, CADM2, CALCOCO1, CALD1, CALM1, CALM3, CALU, CAMK2N1, CAPG, CAPNS1, CAPZB, CARD11, CARMIL1, CAVIN1, CAVIN3, CBX2, CCDC190, CCDC50, CCDC57, CCDC71L, CCDC74A, CCDC77, CCDC80, CCDC81, CCDC86, CCDC92, CCL2, CCN1, CCN2, CCN4, CCNA2, CCNB1, CCNB2, CCNB3, CCND1, CCNE2, CCNJL, CCSAP, CCT3, CCT4, CCT5, CCT6A, CCT7, CCT8, CD151, CD163L1, CD24, CD248, CD274, CD2AP, CD38, CD46, CD53, CD59, CD63, CD82, CD9, CDA, CDC20, CDC23, CDC25A, CDC42EP1, CDC42EP5, CDC45, CDC50A, CDC6, CDCA3, CDCA4, CDCA5, CDCA7, CDCA7L, CDCA8, CDCP1, CDH11, CDH12, CDH13, CDH18, CDH19, CDH2, CDH24, CDH4, CDH8, CDK1, CDK2, CDK2AP1, CDK2AP2, CDKN1B, CDKN2A, CDKN2B, CDT1, CEBPB, CEMIP2, CENPE, CENPI, CENPK, CENPU, CENPW, CENPX, CEP152, CEP170, CEP295, CEP55, CEP57L1, CEP72, CEP78, CERCAM, CERKL, CES1, CFAP20, CFDP1, CFH, CGAS, CGN, CHAC1, CHAC2, CHAF1A, CHAF1B, CHCHD4, CHD3, CHEK1, CHKA, CHMP3, CHN1, CHORDC1, CHPF, CHPF2, CHPT1, CHRM3, CHRNA9, CHST3, CHSY1, CHTF18, CIP2A, CIT, CITED2, CKAP2, CKAP2L, CKAP4, CKS1B, CLCN7, CLEC11A, CLEC12B, CLGN, CLIP2, CLIP3, CLMP, CLSPN, CMKLR1, CMSS1, CMTM6, CMTM7, CNKSR2, CNOT12, CNOT6, CNTN1, CNTN3, CNTNAP1, CNTRL, COL12A1, COL16A1, COL18A1, COL1A1, COL1A2, COL3A1, COL4A1, COL4A5, COL4A6, COL5A1, COL5A2, COL5A3, COL6A1, COL6A2, COL6A3, COL8A1, COL9A2, COMMD5, CORO2A, CORO2B, COX17, COX7A1, CPA4, CPAP, CPE, CPED1, CPNE5, CPNE7, CPPED1, CPQ, CPT1A, CRABP2, CRADD, CRAT, CREB3L1, CREG1, CRELD2, CRIM1, CRIP2, CRISPLD2, CROCC, CRTC3, CRY1, CRYZ, CSAG1, CSNK1A1, CSRP1, CST3, CTAG2, CTDSPL, CTIF, CTNNA3, CTNNB1, CTNNBL1, CTPS1, CTPS2, CTSA, CTSB, CTSC, CTTN, CTXN1, CUL7, CXCL12, CXCL8, CXXC5, CYB561, CYBRD1, CYCS, CYP1B1, CYP2E1, CYRIB, DAAM1, DAB2, DACT3, DARS2, DBF4, DCAF15, DCAF5, DCK, DCN, DCT, DCTN1, DDAH1, DDAH2, DDIAS, DDIT4, DDOST, DDR2, DDX10, DDX49, DDX60, DDX60L, DEGS2, DENND2A, DENND2B, DEPDC1, DEPDC1B, DGCR6L, DGKD, DHFR, DHRS3, DIAPH1, DIAPH3, DIO2, DKK1, DKK2, DLC1, DLGAP5, DNA2, DNAH11, DNAH9, DNAJA1, DNAJB13, DNAJB4, DNAJC1, DNAJC4, DNASE2, DNM1, DNPEP, DOCK10, DOCK11, DOCK6, DOK6, DOP1B, DPF3, DPH1, DPP3, DRAM1, DSC1, DSC3, DSCC1, DSE, DSEL, DSG2, DSG3, DSN1, DSP, DSTN, DTL, DUSP5, DUT, DUXA, DYM, E2F1, E2F8, ECHS1, ECM1, ECM2, ECT2, EDIL3, EDN1, EED, EEF1A1, EEF1AKMT1, EEF2, EFEMP2, EFNB1, EFR3B, EGR1, EGR2, EGR3, EHD2, EHD4, EIF2S1, EIF2S3, EIF3E, EIF3L, EIF4A2, EIF4B, EIF5B, ELAVL2, ELFN2, ELMO1, ELN, ELOVL6, EMILIN1, EMILIN2, EMP2, ENAH, ENAM, ENC1, ENDOD1, ENG, ENO2, ENOPH1, ENOSF1, ENOX1, ENPP2, ENTPD1, EPAS1, EPB41L2, EPB41L3, EPHA3, EPHX1, EPS8, EPS8L2, ERAP2, EREG, ERGIC3, ERLIN1, ERLIN2, ERMAP, ERN2, ERO1A, ERP29, ERRFI1, ESCO1, ESD, ESM1, ETFA, ETHE1, ETS1, ETS2, EVA1B, EVC, EVL, EXO1, EXO5, EXOC3, EXOSC2, EXOSC9, EYA4, F2RL1, F2RL3, F3, FABP3, FABP6, FAM110B, FAM111A, FAM111B, FAM133A, FAM13B, FAM13C, FAM167A, FAM180A, FAM234A, FAM43A, FAM50A, FAM81A, FAM9C, FANCD2, FANCD2OS, FANCI, FAP, FAR1, FAR2, FARSB, FAT3, FAT4, FBLN2, FBN1, FBXO32, FBXO41, FBXO43, FCHO1, FDPS, FEN1, FERMT1, FGF1, FGF14, FGF5, FGFR1, FHAD1, FHL1, FIBCD1, FIBIN, FIGNL1, FILIP1L, FKBP10, FKBP4, FKBP8, FLI1, FLRT2, FLT1, FLYWCH1, FMN1, FMN2, FMNL1, FMO3, FMR1NB, FN1, FNDC10, FNDC4, FOSL1, FOSL2, FOXL2, FOXM1, FOXO1, FOXO3, FRMD5, FRMD6, FRY, FSCN1, FSIP1, FSTL3, FTH1, FTL, FURIN, FUT8, FXR2, FYB1, FYN, FZD2, FZD5, FZD7, FZD8, G6PD, GAA, GAB2, GAB3, GABARAPL1, GABRE, GADD45A, GADD45B, GALC, GALNS, GALNT2, GALNT5, GALNT6, GALNTL6, GANAB, GAPVD1, GAS1, GASK1B, GATA3, GBE1, GBP5, GCA, GCNT1, GDF6, GDPD5, GFOD1, GFPT2, GFRA1, GGCX, GHDC, GINS1, GINS2, GINS3, GJC1, GLG1, GLI1, GLI2, GLIPR2, GLIS1, GLIS2, GLO1, GLRX, GLT8D2, GMNN, GNAI2, GNAS, GNG11, GNG2, GNGT2, GNL1, GNL2, GNPAT, GOLGA5, GOLGB1, GOT2, GPAM, GPAT3, GPC1, GPC6, GPI, GPR107, GPR108, GPR39, GPR68, GPSM1, GPSM2, GPSM3, GPX1, GPX3, GPX4, GRAMD1B, GREM1, GREM2, GRIA3, GRIK2, GRIN2D, GRINA, GRK6, GRN, GRPEL1, GSN, GSR, GSTK1, GSTM4, GTPBP2, GTSE1, GUCY1A2, GYPC, H1-0, H2AC25, H2AX, H6PD, HACD3, HAGH, HAS2, HAUS3, HAUS6, HAVCR1, HBEGF, HCFC1R1, HCLS1, HCN2, HDAC4, HDLBP, HECW1, HELLS, HELZ2, HES1, HGSNAT, HHIP, HIBADH, HIC1, HIF1A, HIRIP3, HK1, HLA-B, HLA-C, HLTF, HLX, HMCN1, HMG20B, HMGB2, HMGB3, HMGCS1, HMMR, HNMT, HNRNPA0, HNRNPA2B1, HNRNPAB, HOMER3, HOXC4, HOXC8, HPCAL1, HPS4, HPS5, HRH2, HS3ST3A1, HSD11B1, HSD11B1L, HSD17B6, HSD3B7, HSDL1, HSPA4L, HSPA5, HSPA8, HSPB6, HSPD1, HSPG2, HSPH1, HTATIP2, HTRA1, HYOU1, IAH1, ICAM1, ICAM5, ICMT, ID3, IER5L, IFITM1, IFITM2, IFITM3, IFT57, IGF1R, IGFBP3, IGFBP4, IGFBP5, IGFBP6, IGFL3, IGSF8, IKBKG, IL17RA, IL17RC, IL17RD, IL18, IL1B, IL1RAPL1, IL20RB, IL21R, IL27RA, IL31RA, IL32, IL6, IL7R, ILK, ILRUN, IMPACT, INCENP, ING1, INHBA, INPPL1, INSYN2B, IQCE, IRF1, IRF2BP1, IRF2BP2, IRF2BPL, IRS2, ISLR, ISLR2, ITFG1, ITFG2, ITGA1, ITGA11, ITGA3, ITGA4, ITGA6, ITGA7, ITGAV, ITGB3, ITGBL1, ITM2B, ITPKC, ITPR1, ITPRID2, JAK1, JAM3, JDP2, JMJD8, JPH2, JPT1, JUN, JUND, KANK2, KANK4, KATNAL1, KAZN, KCNC4, KCNG1, KCNH1, KCNJ4, KCNK2, KCNMA1, KCNN4, KCNQ5, KCNS1, KCNT2, KCTD1, KCTD11, KCTD12, KCTD9, KDELR3, KDM5B, KDM5C, KDM6B, KIAA0513, KIAA1549L, KIF11, KIF14, KIF18A, KIF18B, KIF20B, KIF23, KIF26B, KIF2A, KIF2C, KIF4A, KIF5B, KIFC1, KIFC3, KIRREL3, KISS1, KLF12, KLF13, KLF2, KLHL22, KNL1, KNSTRN, KPNA2, KPNA3, KRT7, KRT80, KRT81, KRT83, KRT86, KRTAP1-5, KSR2, LAGE3, LAMA2, LAMA4, LAMA5, LAMB1, LAMB2, LAMB3, LAMC1, LAMP1, LAPTM4A, LARP4, LARP6, LBH, LCORL, LCP1, LDAF1, LDAH, LDB2, LDHA, LDLRAD2, LEPR, LETM2, LFNG, LGALS1, LGALS3, LGALS3BP, LHX1, LHX9, LIMCH1, LIN7A, LIN9, LIPG, LITAF, LLGL1, LMNB1, LMO4, LMO7, LONP1, LOX, LOXL1, LOXL2, LOXL4, LPAR1, LPAR6, LPCAT1, LPIN2, LPP, LPXN, LRBA, LRFN5, LRMDA, LRP1, LRP10, LRP3, LRP8, LRRC15, LRRC20, LRRC32, LRRC38, LRRC8A, LRRFIP1, LRRTM3, LSM11, LSM2, LSM6, LTBP1, LTBP2, LTBP3, LTBP4, LTO1, LUM, LURAP1L, LXN, LY6E, LY6K, LYAR, LYPD1, LZTS1, LZTS2, LZTS3, MACIR, MAD2L1, MAGEA10, MAGEA12, MAGEA3, MAGEB1, MAGEB2, MAGEB3, MAGEB6, MAGEB6B, MAGEC1, MAGEC2, MAGED1, MAGEE1, MAN1A1, MAN2A1, MAN2B1, MANF, MAOA, MAP1A, MAP1B, MAP1S, MAP3K11, MAP4K2, MAP4K4, MAPK13, MAPK8IP1, MARCKS, MASTL, MAT1A, MAT2A, MBNL1, MBOAT2, MCM10, MCM2, MCM3, MCM5, MCM6, MCM7, MCRIP1, MCUB, MDC1, MDFIC, MDH2, ME2, MECOM, MED1, MEGF6, MEGF8, MEGF9, MEIS1, MEIS3, MEOX1, MEST, METAP1, METRN, METRNL, METTL9, MFAP2, MFAP4, MFGE8, MFSD1, MGAM, MGAT1, MGAT5, MGLL, MGME1, MGST3, MIB2, MICAL3, MICALL2, MID1IP1, MIDN, MITF, MKI67, MKNK2, MKX, MLLT11, MMD, MMP17, MMP19, MMP2, MMP9, MMS22L, MNMIP1, MOCS1, MOK, MOXD1, MPHOSPH6, MPI, MPP7, MR1, MRAS, MRC2, MRE11, MRNIP, MROH8, MRPS18B, MSN, MSR1, MSX1, MTAP, MTCH2, MTFR2, MTHFD1, MUL1, MVD, MVP, MXD4, MXRA8, MYBL2, MYC, MYEF2, MYEOV, MYH10, MYH15, MYL12B, MYNN, MYO10, MYO18A, MYO18B, MYO1C, MYO1E, MYO7B, MYOCD, MYOF, MYPN, MZT1, NAA16, NAA25, NAB1, NAB2, NABP1, NAE1, NAGK, NALF1, NAP1L3, NAPG, NARS1, NASP, NAV3, NBEAL2, NBL1, NCALD, NCAPD2, NCAPD3, NCAPG, NCAPG2, NCAPH, NCEH1, NCF2, NCKAP5L, NCSTN, NDNF, NDRG1, NDST1, NDUFC2, NECTIN3, NEDD4L, NEFL, NEIL3, NEK2, NES, NET1, NEU1, NFATC2IP, NFATC4, NFIB, NFKB2, NHERF1, NHS, NIBAN2, NID2, NIFK, NIN, NINJ1, NIPA1, NIPAL2, NKD1, NKD2, NKX2-1, NKX2-5, NKX2-8, NLGN2, NLRC5, NLRP2, NME3, NME4, NMI, NMNAT2, NMRAL1, NMT2, NOTCH3, NOTCH4, NOX4, NPDC1, NPR2, NPW, NQO1, NR1D1, NR2F1, NR2F2, NRBP1, NRDC, NREP, NRIP1, NSD2, NSUN2, NT5C2, NT5DC2, NT5E, NTN4, NUCB1, NUDC, NUF2, NUMA1, NUP155, NUP205, NUP210, NUP58, NUP85, NUP93, NUPR1, NUS1, NXPH3, NXPH4, NXT2, OAS2, OBSL1, ODC1, OLFML3, OLIG2, OPHN1, OPLAH, OPTN, OR2T8, OR2W3, ORAI2, ORMDL2, ORMDL3, OS9, OSBPL5, OSR1, OSR2, OTOGL, P2RX6, P3H1, P3H3, P3H4, P4HA2, P4HA3, P4HB, P4HTM, PA2G4, PABIR2, PABPC1, PADI2, PAGE1, PAICS, PAMR1, PAQR4, PARP1, PARP10, PARP2, PAWR, PBK, PBX1, PBXIP1, PCBD1, PCBP4, PCDH10, PCDH18, PCDH9, PCDHB3, PCDHB4, PCDHB5, PCDHB6, PCDHB7, PCDHGA12, PCDHGB4, PCDHGB7, PCNA, PCOLCE, PCOLCE2, PCSK9, PDE4B, PDE4DIP, PDE5A, PDE8A, PDGFB, PDGFRA, PDLIM2, PDLIM4, PDLIM5, PDLIM7, PDP1, PDPN, PDZRN3, PEAK1, PEG10, PER2, PER3, PEX5L, PFN2, PGM2, PGRMC1, PHB1, PHEX, PHF19, PHF21A, PHF23, PHIP, PHKB, PHLDA1, PHLDB2, PHPT1, PIANP, PICALM, PID1, PIEZO1, PIGA, PIK3C3, PIK3R5, PIK3R6, PINX1, PIR, PITPNC1, PKD1, PKD2, PKMYT1, PKNOX2, PKP4, PLA2G2D, PLAT, PLCB4, PLD3, PLEK2, PLEKHA4, PLEKHF1, PLEKHG4, PLK1, PLK2, PLK4, PLOD2, PLP2, PLPPR2, PLS1, PLTP, PLXDC2, PLXNA1, PLXNA2, PLXNA3, PLXNB2, PMEL, PMEPA1, PML, PMPCA, PNMA2, PNMA5, PNMA8A, PNP, PNPLA2, PNPO, PODXL, POGLUT2, POGLUT3, POLD1, POLE, POLG, POLM, POLR1A, POLR2A, POLR3G, POLR3K, POMGNT2, PON2, POSTN, POU2F2, PPA1, PPARD, PPAT, PPIA, PPIB, PPIC, PPID, PPIL1, PPL, PPME1, PPP1R12A, PPP1R13L, PPP1R16A, PPP1R3B, PPP1R9B, PPP2CB, PPP3CA, PPP4R1, PPP6R3, PPT1, PRAF2, PRDX2, PRDX3, PRDX5, PRDX6, PREX1, PRICKLE1, PRICKLE3, PRIM1, PRIM2, PRKAA2, PRKAG2, PRKCH, PRKG1, PRMT6, PRNP, PRPS1, PRPS2, PRPSAP1, PRPSAP2, PRR11, PRR15, PRR5L, PRRX1, PRSS12, PRSS23, PRSS3, PSAP, PSAT1, PSD4, PSG5, PSMB10, PSMB2, PSMB6, PSMB9, PSMC3, PSMC3IP, PSMD1, PSME2, PSTPIP2, PTCH1, PTEN, PTGES3, PTGFRN, PTGR3, PTGS2, PTK7, PTPN13, PTPRB, PTPRE, PTPRS, PTTG1, PUDP, PURA, PURB, PVR, PXDC1, PXDN, PXK, PXMP4, PYCARD, QPCT, QSOX2, RAB12, RAB27A, RAB30, RAB34, RAB3D, RAB6B, RAB7B, RAB8B, RACGAP1, RAD21, RAD51, RAD54L, RAI14, RAMP1, RAMP2, RANBP1, RAP1GAP2, RAPGEF1, RARG, RARRES2, RASSF3, RASSF7, RASSF9, RBM15B, RBM17, RBM39, RBP1, RCN3, RDH10, RDX, RECK, REEP4, RELCH, REPIN1, RFC2, RFC3, RFC4, RFLNB, RFTN1, RFWD3, RGL1, RGMB, RGS4, RHBDD1, RHBDF1, RHOB, RHOBTB1, RHOBTB3, RHOQ, RHOT2, RIMKLA, RIMKLB, RIMS2, RIN1, RING1, RIOK1, RMI2, RNF112, RNF125, RNF128, RNF145, RNF157, RNF17, RNF187, RNF41, RNGTT, RNH1, ROBO1, ROBO2, ROCK1, ROR2, RPA1, RPIA, RPL10, RPL10L, RPL13A, RPL3, RPL7, RPS2, RPS26, RPS29, RPS6KA2, RPS6KA4, RRAS, RRAS2, RRM1, RRM2, RTL6, RTL8C, RTN1, RTN4IP1, RUMY2, RUMY4, RUNX1T1, RXFP1, RYR2, S100A10, S100A13, S1PR3, SAAL1, SAE1, SAFB, SALL2, SAMD9L, SAP30, SARDH, SASH1, SATB1, SBNO2, SCAPER, SCARF2, SCART1, SCML1, SCN8A, SCN9A, SCRN1, SCUBE3, SDC1, SDC2, SDC3, SDC4, SDHB, SDK2, SEC14L1, SEC14L2, SEH1L, SELENOM, SELENOS, SEMA3A, SEMA3B, SEMA3C, SEMA3D, SEMA3E, SEMA4D, SEMA5A, SEMA7A, SERPINA1, SERPINA9, SERPINB2, SERPINB7, SERPINE2, SERPINH1, SERTAD1, SERTAD4, SESN2, SEZ6L2, SFMBT2, SFN, SFXN1, SGCD, SGCZ, SGK1, SGO1, SGO2, SGPP2, SH2D2A, SH2D4A, SH3BGRL2, SH3BP4, SH3PXD2A, SH3RF2, SH3TC1, SHC1, SHCBP1, SHROOM2, SIGLEC15, SIRPA, SKA3, SKI, SLC14A1, SLC16A2, SLC16A3, SLC16A4, SLC19A1, SLC19A2, SLC1A4, SLC20A2, SLC24A5, SLC25A40, SLC27A1, SLC29A1, SLC35A2, SLC37A2, SLC37A4, SLC38A10, SLC39A14, SLC39A8, SLC3A2, SLC41A2, SLC43A3, SLC46A1, SLC46A3, SLC4A4, SLC66A2, SLC6A1, SLC6A8, SLC6A9, SLC7A11, SLC7A2, SLC7A5, SLC8A1, SLFN5, SLIT2, SLIT3, SMAD1, SMAD3, SMAD7, SMARCA2, SMARCD3, SMC2, SMC3, SMC4, SMCHD1, SMIM14, SMIM29, SMOX, SNAPC1, SNAPC3, SNCA, SNCAIP, SND1, SNRNP27, SNRPB, SNRPC, SNTA1, SNTB1, SNX22, SOCS1, SOCS2, SOCS5, SOD1, SORT1, SOX12, SOX4, SP4, SPAG5, SPANXB1, SPARC, SPATA2L, SPC24, SPC25, SPDYE4, SPG21, SPIN3, SPIRE1, SPN, SPON2, SPOP, SPRY4, SPTAN1, SPTBN2, SQSTM1, SREBF1, SREBF2, SRFBP1, SRGAP1, SRP9, SRPK1, SRPRA, SRSF8, SSB, SSBP2, SSBP3, SSBP4, SSC5D, SSPN, SSR2, SSX1, SSX2IP, ST3GAL2, ST3GAL5, ST6GAL2, ST8SIA4, STIP1, STK10, STK11IP, STK26, STK31, STK39, STMN1, STMN3, STRA6, STS, STUB1, STX1B, STXBP5L, SUGCT, SULF1, SUN3, SUSD1, SUV39H1, SVIL, SYCE1, SYNC, SYNE1, SYNGR1, SYNGR2, SYNPO, SYNPO2, SYPL2, SYT11, SYT13, SYTL2, TACC3, TAF10, TAF15, TAF1A, TAF1D, TAF7, TAOK3, TAPBP, TBC1D14, TBC1D20, TBC1D2B, TBC1D4, TBC1D9B, TBKBP1, TBX2, TBX3, TCEA1, TCEA2, TCERG1, TCF19, TCF25, TCF3, TCF4, TCF7, TCP1, TDRKH, TEF, TENM3, TENM4, TERT, TEX30, TFAP2B, TFDP1, TFEB, TFPI2, TFRC, TGFA, TGFB1, TGFB2, TGFBI, TGIF1, THBS1, THBS2, THBS3, THRB, THY1, TIE1, TIMP3, TIPARP, TK1, TKT, TLE1, TLL1, TLN1, TLR4, TM4SF1, TMA16, TMBIM1, TMED5, TMEM106B, TMEM106C, TMEM119, TMEM123, TMEM132A, TMEM150A, TMEM178B, TMEM245, TMEM33, TMEM41B, TMEM9, TMEM98, TMPO, TMSB4X, TMTC4, TMX2, TNFAIP6, TNFRSF10D, TNFRSF19, TNFRSF9, TNFSF4, TNFSF9, TNIP1, TNN, TNNT1, TNRC18, TNS1, TNS3, TOGARAM1, TOLLIP, TOM1L1, TOP2A, TOX2, TP53, TP53I3, TPBG, TPD52, TPI1, TPM1, TPM3, TPMT, TPT1, TPX2, TRAIP, TRAM1, TRAPPC12, TRDMT1, TRHDE, TRIB2, TRIM22, TRIM36, TRIM44, TRIM58, TRIM59, TRIM62, TRIM8, TRIOBP, TRIP13, TRIP6, TROAP, TRPC4, TSC2, TSHZ1, TSHZ3, TSKU, TSLIG3B, TSPAN15, TSPAN2, TSPAN4, TSPAN9, TSPYL4, TTC3, TTC7A, TTC7B, TTC8, TTF2, TTYH3, TUBA1B, TUBA1C, TUBA4A, TUBB, TUBB4A, TUBB4B, TUBGCP2, TUBGCP3, TUBGCP5, TWSG1, TXNIP, TYMS, UACA, UBA7, UBALD2, UBE2A, UBE2C, UBE2L6, UBE2S, UBE2T, UBE2Z, UBL3, UBP1, UBXN6, UCP2, UGDH, UNC5B, UNC5C, USP1, USP20, USP43, USP45, UST, UTP14A, UTP3, UTRN, UTS2, VAPA, VASN, VAT1, VDAC2, VDR, VEGFA, VEGFB, VEGFC, VIM, VLDLR, VPS39, VRK1, VSIR, VSTM1, WARS1, WBP11, WBP1L, WBP2, WDR24, WDR25, WDR45, WDR62, WDR76, WDR81, WDTC1, WFS1, WNT5A, WNT9A, WTIP, WWTR1, XAF1, XKR4, XPO1, XRCC5, XRCC6, YES1, YPEL5, YWHAH, YWHAZ, ZACN, ZBTB41, ZBTB7B, ZC3H7B, ZCCHC24, ZDHHC12, ZDHHC13, ZEB2, ZFAND3, ZFP36L1, ZFP36L2, ZFP90, ZFYVE1, ZMIZ1, ZMYM1, ZNF229, ZNF28, ZNF281, ZNF316, ZNF32, ZNF320, ZNF347, ZNF354C, ZNF362, ZNF367, ZNF385B, ZNF395, ZNF397, ZNF415, ZNF43, ZNF467, ZNF468, ZNF469, ZNF488, ZNF503, ZNF512B, ZNF516, ZNF525, ZNF529, ZNF555, ZNF558, ZNF568, ZNF569, ZNF570, ZNF575, ZNF606, ZNF675, ZNF736, ZNF740, ZNF761, ZNF793, ZNF83, ZNF875, ZNF879, ZNF880, ZNF93, ZPR1, ZSWIM8, ZWINT, ZYG11A

Column: 41467_2023_39684_MOESM5_ESM.xlsx-Supplementary_Fig_7-Supplementary_Data_3_Differentially_expressed_genes_in_Supplemntary_Figure_5_Z_score
Caption: Supplementary Data 3
Genes (1027): AARS1, ABCA7, ABCA8, ABCB5, ABCE1, ABLIM1, ACADVL, ACAT1, ACOT7, ACTA2, ACTBL2, ACTG1, ACTG2, ADAM12, ADAM23, ADAMTS12, ADAMTS2, ADAMTS5, ADCY7, ADD3, ADGRA2, ADGRB2, ADGRF5, ADGRG1, ADGRG6, ADGRL3, ADIPOR1, ADM2, ADRB2, AGTPBP1, AHR, AIFM2, AK2, AK5, AKAP12, AKT1S1, ALDH1L2, AMD1, AMIGO2, AMOT, ANGPT1, ANKLE1, ANKRD1, ANLN, ANOS1, ANPEP, ANXA2, ANXA3, AOX1, AP1S2, APCDD1L, APOE, APP, ARFGAP1, ARHGAP23, ARHGDIB, ARHGEF17, ARHGEF2, ARHGEF40, ARL2, ARL4D, ARL6IP6, ARPC5, ARPP19, ARRDC4, ARSB, ASAP3, ASPH, ASS1, ATAD2, ATP13A3, ATP1B1, ATP1B3, ATP2B1, ATP2B4, AURKA, AZIN2, B3GNT2, B4GALNT1, B4GALNT4, BAHCC1, BAIAP2, BCAR3, BCAT1, BCL7C, BDKRB2, BEST1, BGN, BHLHE41, BICC1, BIRC3, BMAL2, BMERB1, BMP1, BNC2, BRIP1, BTBD2, BTN3A2, BUB1, BUB3, C1QTNF1, C1R, C1S, C2CD2, C2CD2L, C6orf141, CA12, CA9, CACNA1C, CACNA2D4, CADM2, CALCOCO1, CALD1, CALM1, CALU, CAMK2N1, CAPG, CAPNS1, CAVIN1, CBX2, CCDC190, CCDC50, CCDC71L, CCDC74A, CCDC81, CCDC86, CCDC92, CCL2, CCN1, CCN2, CCN4, CCNB3, CCND1, CCNJL, CCSAP, CCT3, CCT4, CCT5, CCT6A, CCT7, CD151, CD163L1, CD24, CD248, CD274, CD2AP, CD46, CD53, CD59, CD63, CD82, CD9, CDC20, CDC42EP5, CDC50A, CDC6, CDCA3, CDCA7, CDCP1, CDH11, CDH12, CDH13, CDH19, CDH2, CDK2, CDKN1B, CDKN2B, CDT1, CEBPB, CEMIP2, CEP295, CEP55, CEP78, CERCAM, CES1, CFH, CHAC2, CHN1, CHORDC1, CHPF, CHPF2, CHPT1, CHTF18, CKAP2, CKAP4, CLEC11A, CLMP, CMKLR1, CMSS1, CMTM6, CMTM7, CNKSR2, CNOT12, CNTN1, CNTNAP1, COL16A1, COL18A1, COL1A1, COL1A2, COL4A1, COL4A4, COL4A5, COL4A6, COL5A1, COL6A1, COL6A2, COL6A3, COL8A1, CORO2B, COX17, COX7A1, CPA4, CPE, CPED1, CPPED1, CPQ, CPT1A, CREB3L1, CREG1, CRIM1, CRIP2, CRISPLD2, CROCC, CRTC3, CRY1, CRYZ, CSAG1, CSNK1A1, CSRP1, CST3, CTAG2, CTIF, CTSB, CTSC, CTXN1, CXCL8, CXXC5, CYBRD1, CYP1B1, CYP2E1, CYRIB, DAAM1, DACT3, DCK, DCN, DCT, DDAH2, DDIT4, DDR2, DEGS2, DENND2A, DEPDC1, DGKD, DHFR, DIAPH3, DKK1, DNAH11, DNAJA1, DNM1, DNPEP, DOCK10, DOCK6, DSC3, DSE, DSG2, DSP, DUSP5, DUT, DUXA, E2F1, E2F8, ECM2, ECT2, EDIL3, EEF1A1, EEF2, EFEMP2, EFNB1, EGR1, EGR3, EHD2, EHD4, EIF2S3, EIF3L, EIF4A2, EIF4B, ELAVL2, ELN, EMILIN1, EMILIN2, EMP2, ENAM, ENC1, ENDOD1, ENO2, ENOSF1, ENPP2, ENTPD1, EPAS1, EPB41L2, EPB41L3, EPHA3, EPS8L2, ERAP2, EREG, ERLIN2, ERRFI1, ETS2, EVA1B, EVL, EYA4, F3, FABP3, FAM111A, FAM111B, FAM13B, FAM13C, FAM167A, FAM234A, FANCI, FARSB, FAT3, FAT4, FBLN2, FCHO1, FDPS, FGF1, FGF14, FGFR1, FHL1, FIBIN, FILIP1L, FKBP10, FLI1, FLRT2, FMN1, FMN2, FMNL1, FMO3, FMR1NB, FN1, FOSL1, FOSL2, FRMD6, FSCN1, FSIP1, FSTL3, FTH1, FURIN, FUT8, FYB1, FYN, FZD2, FZD5, FZD7, FZD8, G6PD, GAB2, GABARAPL1, GADD45A, GALC, GALNT2, GALNT5, GALNT6, GALNTL6, GAPVD1, GASK1B, GATA3, GBE1, GFOD1, GFPT2, GINS2, GLG1, GLI2, GLIPR2, GLT8D2, GNG11, GOLGB1, GPAM, GPAT3, GPC6, GPI, GPR107, GPR68, GPSM1, GPSM3, GPX3, GREM1, GRIK2, GSR, GTPBP2, H1-0, H2AC25, H6PD, HAGH, HAVCR1, HBEGF, HCLS1, HDLBP, HECW1, HGSNAT, HHIP, HIC1, HIF1A, HLA-B, HLA-C, HLTF, HLX, HMCN1, HMGCS1, HMMR, HNMT, HOMER3, HOXC4, HOXC8, HPS5, HS3ST3A1, HSD17B6, HSPA4L, HSPA5, HSPB6, HSPD1, HSPG2, HSPH1, HTATIP2, IAH1, ICAM1, ICAM5, ICMT, ID3, IER5L, IFITM1, IFITM2, IGF1R, IGFBP4, IGFBP5, IGFBP6, IL18, IL1B, IL21R, IL27RA, IL31RA, IL32, IL7R, INHBA, INSYN2B, IRF1, IRF2BP2, IRF2BPL, ISLR, ISLR2, ITGA1, ITGA3, ITGA6, ITGA7, ITGB3, ITGBL1, ITM2B, JDP2, JPH2, JUN, JUND, KANK2, KCNC4, KCNG1, KCNH1, KCNK2, KCNMA1, KCNQ5, KCNS1, KCTD1, KCTD12, KCTD9, KDELR3, KDM5B, KIF23, KIF26B, KIF5B, KIFC3, KIRREL3, KISS1, KLF13, KPNA2, KRT80, KRT81, KRT83, KRT86, KRTAP1-5, LAMA2, LAMA4, LAMA5, LAMB1, LAMB2, LAMB3, LAMC1, LAPTM4A, LARP4, LARP6, LBH, LCORL, LCP1, LDAF1, LDB2, LDHA, LDLRAD2, LEPR, LETM2, LFNG, LIMCH1, LIN7A, LIPG, LITAF, LMO7, LONP1, LOXL2, LOXL4, LPAR1, LPIN2, LPXN, LRBA, LRFN5, LRMDA, LRP1, LRP10, LRRC15, LRRC20, LRRC38, LRRTM3, LSM2, LTBP1, LTBP2, LTBP3, LTBP4, LTO1, LUM, LY6K, LYAR, LZTS1, LZTS2, MACIR, MAGEA10, MAGEA12, MAGEA3, MAGEC1, MAGEC2, MAGEE1, MAN1A1, MAOA, MAP1A, MAP4K2, MARCHF4, MARCKS, MASTL, MAT1A, MAT2A, MBNL1, MCM2, MCM3, MCM5, MCM6, MCM7, MCRIP1, MCUB, ME2, MECOM, MEGF6, MEGF9, MEIS3, MEOX1, MEST, METRN, METTL9, MFAP2, MFAP4, MFGE8, MGAM, MGAT1, MGLL, MICALL2, MID1IP1, MITF, MKNK2, MKX, MLLT11, MMP17, MMP19, MMP2, MNMIP1, MOXD1, MPP7, MRAS, MRC2, MRPS18B, MSN, MSR1, MTAP, MVP, MXD4, MXRA8, MYC, MYEF2, MYEOV, MYO18B, MYO1C, MYO7B, MYOCD, MZT1, NAB1, NAB2, NAE1, NALF1, NARS1, NASP, NAV3, NCAPG2, NCF2, NCSTN, NDRG1, NDST1, NEDD4L, NEFL, NES, NET1, NFATC4, NFIB, NIBAN2, NID2, NIFK, NIPA1, NIPAL2, NKD2, NLRC5, NLRP2, NME4, NMNAT2, NMRAL1, NOTCH3, NPDC1, NPR2, NPW, NQO1, NR2F1, NR2F2, NREP, NRIP1, NT5DC2, NTN4, NUP210, NUP93, NUPR1, NXPH4, NXT2, OLFML3, OPHN1, OPLAH, OR2T8, OR2W3, ORMDL2, OSR2, P3H1, P3H3, P4HA2, P4HB, PA2G4, PABPC1, PAGE1, PAICS, PAMR1, PAQR4, PAWR, PBK, PBX1, PBXIP1, PCBD1, PCBP4, PCDH10, PCDHB6, PCDHB7, PCDHGA12, PCOLCE, PCOLCE2, PCSK9, PDE5A, PDGFB, PDGFRA, PDLIM4, PDLIM5, PDP1, PDPN, PDZRN3, PEAK1, PEG10, PER2, PER3, PHB1, PHIP, PHLDA1, PIR, PKD1, PKD2, PKMYT1, PKNOX2, PKP4, PLAT, PLCB4, PLD3, PLK2, PLOD2, PLP2, PLPPR2, PLXNA3, PLXNB2, PMEL, PML, PNMA2, PNMA5, PNPLA2, PODXL, POGLUT3, POLR2A, POLR3G, PON2, POSTN, POU2F2, PPA1, PPARD, PPIC, PPIL1, PPP1R9B, PPP4R1, PPT1, PRDX2, PRDX3, PRDX5, PRICKLE1, PRIM1, PRKAA2, PRKAG2, PRNP, PRPS1, PRR15, PRSS23, PSAP, PSAT1, PSD4, PSG5, PTEN, PTGES3, PTGFRN, PTK7, PTPN13, PTPRE, PTTG1, PUDP, PURA, PVR, PXDN, PXK, PXMP4, QPCT, RAB30, RAI14, RANBP1, RAP1GAP2, RAPGEF1, RARG, RARRES2, RASSF3, RASSF7, RBP1, RCN3, RDX, RECK, RELCH, RFLNB, RGL1, RGMB, RGS4, RHBDD1, RHBDF1, RHOB, RHOT2, RIMS2, RNF112, RNF128, RNF145, RNF157, RNF17, RNF187, RNF41, RNGTT, RNH1, ROBO1, ROCK1, ROR2, RPL10, RPL10L, RPL13A, RPS2, RPS6KA2, RRAS2, RRM2, RTL8C, RTN1, RYR2, S100A10, S1PR3, SAMD9L, SATB1, SCN8A, SCN9A, SCRN1, SDC2, SDC4, SDHB, SEC14L1, SEC14L2, SEH1L, SELENOS, SEMA3A, SEMA3B, SEMA3D, SEMA3E, SEMA5A, SEMA7A, SEPTIN11, SERPINB2, SERPINB7, SERPINE2, SERPINH1, SERTAD4, SESN2, SEZ6L2, SFXN1, SGCZ, SGK1, SGO1, SH2D4A, SH3BGRL2, SH3BP4, SH3PXD2A, SH3RF2, SHC1, SHCBP1, SHROOM2, SIGLEC15, SIRPA, SLC16A2, SLC16A4, SLC1A4, SLC20A2, SLC24A5, SLC27A1, SLC35A2, SLC38A10, SLC39A14, SLC39A8, SLC3A2, SLC46A3, SLC4A4, SLC66A2, SLC6A8, SLC6A9, SLC7A5, SLC8A1, SLFN5, SLIT2, SLIT3, SMAD7, SMARCA2, SMARCD3, SMIM14, SMOX, SNAPC1, SNCA, SND1, SNTB1, SNX22, SOCS1, SOCS5, SOD1, SORT1, SOX4, SPANXB1, SPARC, SPG21, SPON2, SREBF1, SRPK1, SSB, SSR2, SSX1, ST3GAL2, ST3GAL5, ST6GAL2, ST8SIA4, STK26, STK31, STK39, STMN1, STMN3, STRA6, STX1B, SUGCT, SULF1, SUSD1, SYCE1, SYNE1, SYNPO, SYNPO2, TACC3, TAF10, TAPBP, TBC1D4, TBKBP1, TBX2, TBX3, TCEA1, TCERG1, TCF25, TCF3, TCF7, TDRKH, TEF, TENM3, TENM4, TERT, TFEB, TGFA, TGFB2, TGFBI, THBS1, THBS2, THRB, THY1, TIE1, TIMP3, TKT, TLE1, TM4SF1, TMED5, TMEM106B, TMEM106C, TMEM119, TMEM123, TMEM132A, TMEM178B, TMEM245, TMSB4X, TMTC4, TNFAIP6, TNFRSF10D, TNFRSF19, TNFRSF9, TNIP1, TNNT1, TNS1, TNS3, TOX2, TPBG, TPD52, TPM1, TPM3, TRAM1, TRIM36, TRIM58, TRIOBP, TRIP13, TROAP, TSC2, TSHZ1, TSPAN2, TSPAN9, TSPYL4, TTC3, TTYH3, TUBA4A, TUBB4B, TWSG1, TXNIP, TYMS, UBE2S, UBE2T, UGDH, UNC5B, UNC5C, UTP14A, UTRN, VASN, VAT1, VDR, VEGFA, VEGFC, VIM, VPS39, VSIR, VSTM1, WARS1, WDR45, WDR81, WFS1, WNT5A, WTIP, WWTR1, XAF1, YPEL5, ZACN, ZDHHC12, ZFP36L1, ZFP36L2, ZMIZ1, ZNF28, ZNF281, ZNF354C, ZNF367, ZNF395, ZNF469, ZNF503, ZNF555, ZNF558, ZNF568, ZNF569, ZNF570, ZNF793, ZNF879, ZNF880, ZPR1
